Paper: PMC10787014 (part 3 of 3)
Source: Rummagene, which extracts columns of genes from supplementary tables. Genes are given as human symbols even where the study used another organism, and not in the table's order.

Column: mmc1.xlsx-up_PS_vs_SPG-Unnamed_13
Caption: Supplementary Table S1
Genes (23): PNPLA2, CFAP36, HMMR, KAT7, LIPE, PPP4R3B, WNK1, SPEF2, SRSF4, GTF3A, PTBP2, CEP295, CFAP97, DHX16, KCNN4, BRD2, DNAJB1, MTOR, ATG4D, CIPC, RAE1, CD209, CD247

Column: mmc1.xlsx-down_PS_vs_SPG-Unnamed_13
Caption: Supplementary Table S1
Genes (130): FABP3, FAM234A, RBM38, MTERF1, TNK2, PPP4R3A, ABCG2, CFAP45, IRF1, AP5M1, ECI2, SON, NABP2, WT1, NEMF, SERPINE1, POU2F1, KLF7, PRRT2, FUNDC2, ACKR3, ITGB1, ACSL1, APLP2, MRPL58, JADE3, TPT1, PRRC2C, RIC1, AGO4, TIMP1, GANAB, ACVR2A, ZSCAN26, PPP1R12A, IGF2R, GSE1, ARAF, EGR2, SMAD1, KLHL42, PRR3, HBEGF, NCOA3, KAT2A, KCNIP1, SDC1, PCK2, BAG6, ADGRL2, SHTN1, MAGI1, CEP162, EIF4G1, KAT6B, SUSD6, BLOC1S6, SLC25A27, BATF3, BRD2, DEGS1, CAPN15, KDM7A, TFB1M, PMEPA1, MEOX2, TUBA1A, YIPF5, BCAR1, SMAD3, PTBP3, DHX16, SLC1A5, CAMSAP2, ERC1, NAF1, CMTR1, BORCS8, SLC35G2, PTK2, ZNF354C, TWIST1, P3H1, GTF3A, AGO2, RUNX3, FAS, SCAF11, GDF11, MTERF2, SLC1A4, ITGB3, HMOX1, B3GALNT1, MMP2, IRF8, CTTNBP2, ADGRA3, NCOA2, WLS, ATP2B4, CYCS, MINK1, VEGFA, PDE5A, LAMB2, HPRT1, PAXBP1, POLR1C, DUSP1, CERS2, HTRA1, METTL16, ADGRF4, PROP1, AKT2, NOC3L, KLK15, ADGRG1, ST3GAL1, JADE2, RAB29, RPL22, SREBF2, RBFA, FASTKD4, LAT2, CACNB1, OTULIN, SCAF8
